Paper: PMC10709111
Source: Rummagene, which extracts columns of genes from supplementary tables. Genes are given as human symbols even where the study used another organism, and not in the table's order.

Column: main.nxml--Gene
Caption: in the mapping of ABR-MOR to OP. Core DAIs (Table 3) and core targets (**Table 4**)  Characteristic parameters of target nodes in disease-drug-DAIs-targets networkPTGS2PTGS1PRKACAPGRRXRAADRB2ARESR1NOS3CASP3BAXBCL2NOS2DPP4PPARGNR3C2AKT1RELACASP9ACHETP53MMP1TNFAHRPON1TGFB1PRKCACASP8GSK3BCDK2SLC6A4PLAUCXCL8CCL2IL6CDKN1ACCND1IGF2MPOCCNB1HIF1AMMP9FOSVEGFAGSTM1INSRNR1I3SLC2A4GSTP1NR1I2VCAM1SELEICAM1CYP1A1CYP1A2CYP3A4HMOX1STAT1XDHF2ESR2KCNMA1
Genes (62): TNF, SLC6A4, CASP3, GSTM1, NOS3, PPARG, KCNMA1, FOS, CASP8, F2, PRKACA, CYP1A2, ACHE, NR3C2, NOS2, CCL2, CCNB1, AKT1, TGFB1, GSK3B, MPO, INSR, CYP3A4, BCL2, CDK2, STAT1, AR, ICAM1, CYP1A1, RELA, NR1I3, VCAM1, CASP9, HMOX1, ESR1, AHR, GSTP1, HIF1A, BAX, SELE, VEGFA, PON1, CCND1, ESR2, IGF2, NR1I2, DPP4, IL6, PTGS1, MMP9, SLC2A4, CXCL8, CDKN1A, MMP1, PTGS2, PLAU, PGR, TP53, PRKCA, RXRA, XDH, ADRB2
